Source: Rummagene, which extracts columns of genes from supplementary tables. Genes are given as human symbols even where the study used another organism, and not in the table's order.

Genes (31): CPE CNR1 IL1R1 BDNF RAMP3 PPARGC1A NMUR1 LEP IL1B IAPP CNTFR GRPR NTS SIGMAR1 C3 UCN GALR1 NMU ADCYAP1 MC3R GH2 ADRA2B PRLHR DRD1 THRB SSTR2 OPRM1 NMB OPRK1 ZFP91 LEPR
Column: 1471-230X-14-72.nxml--Genes
Caption: When samples collected from patients with advanced hepatic inflammation (score ≥ **3**)  Analysis of correlations between expression levels of various genes and scored characteristics of NAFLDNASHIL1R1OPRM1SIGMAR1THRBZFP91Degree of inflammationADRA2BCNR1LEPIL1AFibrosisGHRGastritisDRD1GHRLBMICPEFasting glucose (mg/dL)AGRPNMBTNFUCP1Serum triglycerides (mg/dL)ADCYAP1R1ADIPOQAPOA4CNTFRCALCADRD2GCGRGH2GLP1RIL6NMUR1NTRK2PPARGC1APRLHRCPD

Genes (32): CNR1 SIGMAR1 PRLHR APOA4 ADCYAP1R1 IL1A DRD1 CPE PPARGC1A IL1R1 GCGR GH2 OPRM1 THRB ZFP91 CPD DRD2 CALCA GHRL IL6 GLP1R LEP AGRP NTRK2 TNF GHR ADIPOQ UCP1 NMUR1 NMB CNTFR ADRA2B
Column: 1471-230X-14-72.nxml--Gene

Genes (89): B2M UCN CLPS C3 ADIPOR1 PRLHR SSTR2 PTPN1 PPARA PPARG GCGR OPRK1 IL1B GAL CALCR ADCYAP1R1 NTSR1 CALCA BDNF NTRK2 GH1 INSR PYY CARTPT CRHR1 HRH1 IL6 INS CCK GHRL THRB DRD2 NPY ADIPOR2 APOA4 HCRTR1 SST NMB IL1A GAPDH MC3R ADRB1 IL6R MCHR1 IL1R1 SORT1 OPRM1 AGRP GCG CPD TNF NMU GHR UCP1 NMBR NPY1R NR3C1 GALR1 CPE GRP LEPR SIGMAR1 RAMP3 HTR2C ADRA2B GHSR POMC GH2 GLP1R GRPR ADCYAP1 NMUR1 ATRN CCKAR HPRT1 HCRT BRS3 IAPP PPARGC1A ZFP91 ADIPOQ CNR1 ACTB RPL13A CNTFR DRD1 LEP TRH NTS
Column: 1471-230X-14-72-S1.docx-0-Symbol
Caption: their receptors along with five housekeeping genes, according to the manufacturer's protocol (Additional file **1**)  Additional file 1: Table S1Metabolism related genes profiled for their expression levels in fundic gastric samples of 24 obese subjects  Click here for file

Paper: PMC4021272
